Paper: PMC11002991 (part 2 of 2)
Gene lists read by software from the paper's tables and supplementary files (Rummagene). Names were converted to human gene symbols, whatever the organism studied; row order is not kept.

Column: CTM2-14-e1651-s009.xlsx-IgAVN_vs_Control-Table_S8-2_The_list_of_DEGs_of_IgAVN_vs_control_in_PT_cells
Genes (846): RACK1, GUK1, ARID5B, RAB17, PFN1, BAD, RAB5IF, COX7B, AP2S1, MRPL23, BOD1, KIF21A, APOC3, IVD, RPS7, FBXO21, CD109, ALDH1L1, MAT2A, ASRGL1, ANKIB1, CCT5, PTGR1, MPP1, CYS1, SPAG9, ACAT1, NAT8, PSMA5, SNX10, FYN, NUDT8, FIS1, GPC3, MRPS23, ZNHIT1, DNAJB4, HPGD, PIGR, HNRNPC, CLDN10, NOX4, TKFC, DEFB1, ASL, ACMSD, NUFIP2, ECHS1, MTCH1, SMIM24, SELENOP, HSPA5, GOLGA4, RBM25, SLC25A1, SELENBP1, PPP1R16A, TIMMDC1, ANK3, PLEKHJ1, CAPZB, UQCRC2, IFT57, GTF3A, DDAH2, BIN1, CFL1, DPP4, PEBP1, CST3, COPS9, HEBP2, GLYATL1, DNAJA1, NAMPT, MT1X, ADAMTS1, ACO2, RPS25, MMP24OS, PPA2, DTD1, RPS23, AP1S1, MORN2, SLC22A2, EIF3H, PATJ, BHLHE40, FOS, GGH, CSNK2B, ATP5F1A, GTF3C6, NOL7, ZFP36, SQSTM1, EIF4A3, GSS, RABL6, MGP, ARL2, AURKAIP1, RUFY3, EIF3K, RPS26, SNX2, RPS28, SHMT1, TMEM258, JMJD1C, PPP1R1A, RPS24, ARPC3, KLF10, TERF1, ATP5F1E, RIOK3, CLIC5, CYSTM1, KIF22, GSTA2, SDHC, BPHL, DSP, P4HB, LDHD, RFC1, TMSB4X, SRRM2, PRDX5, EBNA1BP2, WWC1, UBC, STOML2, JUND, TEF, MRPS34, COMMD8, AGMAT, CXXC5, CNP, CHMP2A, RPL23A, H1-2, SSNA1, HSPA8, TFDP2, ID4, FLRT3, SETD3, TMBIM6, GNPDA1, RBPMS, GLRX, PECR, NPHS1, TOMM7, UGT2B7, CAPG, FYB1, SLC2A2, NDUFC1, TGFBR3, BOK, COPE, CCND1, ENPEP, G6PC1, BNIP3, ZFP36L1, IDH2, SLC25A10, ANXA4, MGAT4B, TRIM6, ATOX1, HAGH, TUBB4B, AMD1, DBP, DYNC1H1, SLC39A8, MAF1, NDUFB8, EZR, DAP3, NDUFA1, KLF9, EPHX2, HSPA9, TOMM5, PNPO, PTER, TBC1D1, TAX1BP1, MVP, GRPEL1, CCT3, PNPLA4, GCC2, HIBADH, NEDD9, RPL36, AIFM1, NDUFB1, PER3, HNF1B, GPD1, NACA, ECH1, RPS15A, PTGDS, RNH1, YBX1, SNF8, TFG, PSMD2, GSTA1, FKBP8, EIF3J, STUB1, RPS2, MIF, POU3F3, PDHA1, ARPC2, CSTB, SAP18, ARL6IP5, NDUFA3, CCNI, SNRPG, UQCR10, MME, LOC124903372, SERPINE2, HSPA1A, CERK, MZT2A, ARF1, FXYD2, SCD5, RHOBTB1, NR2F2, ALDH1A1, SMARCA4, S100A16, SLC7A8, MAB21L4, FTH1, FUOM, PHYH, CCNG1, SERTAD1, CNDP2, LEPROTL1, RSRC2, SLC7A7, TUBA1C, CCL2, EPS8, FARP1, VAV3, ALDH7A1, SPRING1, CBR1, HNRNPA2B1, PSMB6, PLIN2, NEU4, MTHFD1, CD74, TXNIP, SEPTIN11, RPL13A, MMP7, OPTN, SAR1B, PKM, SDHB, CTSH, RPL8, GPX4, CHORDC1, EEF2, MRPL58, ECHDC3, RPL6, RBX1, MKNK2, NFKBIZ, TCP1, SLC13A3, NARS1, SLC22A5, AOC1, STAT3, COMMD4, HMOX2, NDUFS8, FMO5, IL32, LGALS2, PTGER3, CYB5R3, EID1, HOOK2, MRPL12, ACAA2, ECI2, ZFAND5, ANXA13, AP1M2, PGPEP1, EIF3I, S100A6, RPL7L1, SLC25A11, ANP32B, NDUFV1, DGCR6L, PPCS, SDC1, GAMT, AMN, RPL30, GBA3, VIL1, CALB1, PLAAT4, PEPD, EEF1A1, IGFBP4, RENBP, RPL41, EEA1, WDR72, MID1IP1, SPP1, SERPINA1, RASD1, CCT7, C3orf85, TUBA4A, DUSP23, ARPC1A, PCYT2, ARG2, UGT2A3, LACTB, EIF3D, RPL21, RAB5C, PRDX2, NFKBIA, NDUFB4, RPL3, PHPT1, HDLBP, COA3, CALR, COX17, ENO1, MDH2, KLK1, CLPTM1L, HSP90AA1, AHSA1, RPS17, MRPL18, JADE1, RAC1, KHDRBS3, GRHPR, ACSM3, MRPL43, UBL5, FABP1, ASPDH, IFRD2, PIPOX, MRPS26, NDUFV3, OXCT1, ACY3, UBXN6, LY6E, ACSM2A, GSDMD, WDR18, AHCYL1, TXN2, DCXR, PCBP2, KLF2, TMEM38B, C9orf78, WHR1, UBB, SCRN2, HNRNPU, MAP3K12, TRIP6, CD2AP, BHMT, GPAT3, HTRA1, RASSF4, HOMER3, GCAT, RPS4X, COMMD6, PKP4, CYBA, ELP5, FAHD1, CRYM, PMF1, SNRPB2, CPM, CCN2, ALDH9A1, TALDO1, VPS28, CSRP2, RPS29, GPT, PPIB, UQCRFS1, ACADS, C1QBP, PABPC1, KL, HSP90AB1, SPARC, MGST2, ATP5MJ, SAFB2, MTCH2, SLC5A8, SMIM32, SLIRP, VCP, MIOX, NR2F6, NDUFB7, GOLGB1, GLYCTK, BHMT2, MAFF, GNB5, THY1, RPLP1, HMGCL, NAPRT, COX6C, FTL, MGST1, RPL38, SEC11C, CD24, RPS4Y1, POLR1D, LDHB, GMPR2, LACTB2, SELENOK, RGN, NPM1, NOP53, FAM151A, APRT, MDH1, H3-3B, EIF1AY, PAH, GSTP1, CD59, PNP, FXR1, MYLIP, CA12, ISCU, RAB13, EPS8L2, ATP5PB, NIPSNAP1, SLC7A13, S100A13, TPRN, AKR7A3, PLAAT3, DPM3, EIF3G, RBP4, SLC2A4RG, DYNLL1, ACTG1, SLC16A9, RIPK4, PODXL, TAGLN2, RHOC, GTPBP6, RSL1D1, SEPHS2, TNFRSF11B, RPS27, PIN1, TRAPPC6A, CENPX, SLC36A2, GAPDH, FMO1, MRPS35, LSM4, TMEM37, HDGF, DHDH, BICDL1, PCK1, CCNL1, IDH3G, JUN, MRPL28, EIF4G2, HBA1, PACSIN2, HSPA4, GALM, FNIP2, NPHS2, ATP5ME, BDH2, ALDH8A1, PRLR, DNAJA2, DHRS4L2, ABHD14A, CAPNS1, SLC22A12, SLC22A8, COX6B1, AIF1L, SERBP1, TNFSF10, MZT2B, TPM3, PSMD8, NDUFC2, QPRT, PRELID1, JTB, CYC1, STX3, CCDC198, UQCRC1, CHCHD10, RPL7A, DSTN, PXMP2, FBXW5, MSRA, HSPA1B, YWHAB, METTL9, MYL6, COMT, LDHA, ATP6V0D1, EDF1, HSPD1, EIF3A, RNF130, GALK1, XPNPEP2, XRCC6, IRF1, KHK, MBD2, AGXT, CHMP3, IER2, EIF1AX, VIM, C3, SOCS3, EIF4G1, VTI1B, RDX, GPX3, DUS1L, ATF3, TPMT, ATP6V0E2, HSPH1, UPP2, ENOSF1, VEGFB, WIPI2, SLC5A10, ATP5PO, PDLIM2, MAF, MYH8, SDHA, EMCN, ENDOG, PSME2, CHDH, MT1H, LAMTOR5, IQGAP2, AFMID, DIAPH1, MIDEAS, SLC25A4, SRSF3, CRYL1, ANXA11, EIF3B, SNRPN, RTCB, FTCD, GADD45B, HBB, MTLN, COX7C, MRO, RPL22, TRIM38, NIT2, RPSA, CLU, PLCL1, RPL31, MPC2, PRODH2, URI1, EIF3F, NMT1, HMOX1, CIB1, SUSD3, TPGS1, UMOD, GCHFR, HNMT, TSPO, RPS21, UQCRQ, HSDL2, HES1, S100A2, KRT18, MPC1, CCN1, RCAN1, NDUFB2, ACTB, COX7A2, ID2, NR2F1, ACADVL, FOSB, AK2, ACSM5, ACAA1, DYNLRB1, BTF3, PHB2, SCAND1, ERRFI1, HBA2, BBOX1, PARP4, SEC61G, CARHSP1, SOCS2, TRIP11, MRPS7, IDNK, S100A11, GNG5, HAO2, ARHGEF28, PBLD, MRPS18B, RPL35A, RAB7A, PDZK1, MCRIP2, MRFAP1, ANPEP, NR1D2, DHTKD1, RNF212B, DNAJC7, DECR2, MLEC, TKT, GPR155, PRR13, OAZ1, RPL37A, RPL32, SPINT2, TSC22D3, HLA-A, NUCLEOLIN, AP3D1, ACTN4, BPGM, DCN, GPX1, SLC4A4, ABHD14B, IMPA2, PPP1R14B, BLVRA, COX5A, HLA-DRB1, JUNB, SMIM20, TPI1, AVP, GCSH, ADH5, TMT1A, MAP7, LRRC75A, RPS27L, S100A1, PMPCB, USH1C, FH, RPL37, ATP5F1B, AKR1A1, AKR1C3, CTDSPL, PFKL, CRYAB, NFIC, ODC1, DNAJB1, BPI, IGFBP5, GHITM, DHRS4, NR1H4, SAT1, ETFB, ESRRA, MSN, CD63, NDUFA11, AIF1, FAH, RPS3, P4HA2, RAN, RPL10A, CDK2AP2, POLR2E, TMEM176A, CTNNA1, PPA1, CMBL, PLCH2, KRTCAP2, TIPARP, RFK, AKR7A2, ATP5MK, ELF3, ISOC2, AGT, MSRB1, HPN, POLR2L, ECI1, EPCAM, SBDS, STARD10, TSEN34, FAAP20, SPINK1, NUDT16L1, STAP2, RPL34, PGLS, PSMC1, EIF5A, RPS27A, COQ9, RHOQ, LEPROT, RPL23, ARFGAP3, MT1G, CLYBL, MRPL54, MYO6, HSPB1, TUBGCP2, EIF5B, PDK4, NDUFS2, DDX3X, RPL39, FMO4, TARS1, ROMO1, BORCS7, PCYOX1, RBBP6, LAMTOR1, CLIC1, MAP1LC3B, NHERF1, KRT8, BRD2, NNMT, OGDHL, MGLL, RPS12, SRSF7, ACADM, CDC42, RPL29, CRIM1, PMVK, PSMC5, TOLLIP, PCSK1N, GSPT1, ALDH2, DDX5, SH3YL1, AKAP9, CSPP1, SYNE2, ANGPTL3, HGD

Column: CTM2-14-e1651-s009.xlsx-IgAVN_vs_Control-Unnamed_1
Genes (856): GALM, HEBP2, MSRB1, TPRN, POLR1D, PPIB, GPD1, PTGDS, RTCB, AP1S1, TOMM5, ANXA11, DNAJB1, AVP, PFKL, EIF3A, DAP3, PRELID1, FAM151A, CLU, MDH1, SAR1B, NPHS1, SLC39A8, FKBP8, ATP6V0D1, CTNNA1, VTI1B, AP3D1, COX6C, MYH8, KHDRBS3, AKR7A3, NMT1, NIT2, PDZK1, NPM1, ANXA4, GMPR2, TGFBR3, TEF, CLYBL, RFC1, SNX2, PER3, BORCS7, RHOQ, NOX4, AIFM1, CBR1, APRT, PMPCB, MTLN, MAP3K12, RPL32, HMOX1, ARPC3, OXCT1, GHITM, CRYL1, UQCRC2, HPN, SOCS3, TOLLIP, SSNA1, SELENOP, AGMAT, UBC, RDX, ALDH9A1, TAGLN2, RABL6, MT1H, SPP1, RPS17, TIMMDC1, SEC61G, RPLP1, RPSA, COMMD6, PTGER3, USH1C, SETD3, RAC1, GNPDA1, CIB1, BTF3, ADAMTS1, DEFB1, PHPT1, RHOC, TUBGCP2, RPL3, GPC3, PSMD2, GNB5, COMMD8, RBP4, SNRPG, CYC1, STAT3, PECR, NDUFC1, PAH, ELF3, ENO1, TIPARP, PRODH2, HAO2, WDR72, PLAAT3, NDUFB7, IGFBP5, SLC5A8, MTCH2, EEA1, CFL1, CCN1, SEPTIN11, EIF1AY, LRRC75A, CRIM1, ACMSD, ALDH1L1, PPP1R16A, RBM25, GPX4, CERK, GALK1, LDHB, PCYOX1, MRPL12, KLF9, RPL23, NUDT8, MT-ND6, PABPC1, SLC25A4, NR2F1, BLVRA, EBNA1BP2, NDUFV1, TOMM7, RSL1D1, ACSM2A, IRF1, CLDN10, SPRING1, PNP, NR1D2, DIAPH1, ENPEP, SOD2, ANXA13, ATP5PO, MRPL54, CLIC1, ADH5, PEBP1, SPINK1, SQSTM1, KRTCAP2, CDC42, ACADS, RASD1, COPE, IDH3G, MAFF, HSPH1, CD74, NDUFA11, GTF3C6, PPA1, SNF8, PARP4, HGD, PSMD8, MRPL23, TUBB4B, SLC16A9, RPS29, EIF3B, PHYH, VAV3, SPINT2, SLC36A2, ANPEP, CCN2, MRPS35, SLC22A2, STX3, PCSK1N, CDK2AP2, CTDSPL, BDH2, WHR1, MSRA, CD109, EPS8L2, FYN, LSM4, DHRS4L2, RPL13A, KHK, ELP5, DNAJB4, FMO1, NPHS2, ERRFI1, UMOD, ATP5F1A, NAMPT, CSNK2B, CPM, EPHX2, MPP1, SLC22A12, GRPEL1, ATP5F1E, GOLGB1, ACSM3, SLC2A4RG, DHDH, EEF1A1, JTB, HLA-A, RHOBTB1, HSP90AB1, CSPP1, HNRNPU, PCYT2, MMP24OS, SDHA, CNDP2, RAB13, SHMT1, NDUFS2, FTCD, PATJ, EIF3H, PIN1, YBX1, SLC22A8, CCT7, MRPL18, GSTP1, DUS1L, ATP5MK, FBXW5, ECHDC3, RPL7L1, CCNI, SAFB2, GCHFR, S100A6, LAMTOR1, ACO2, CTSH, ACAT1, TRIM6, PFN1, HDGF, G6PC1, S100A1, ZNHIT1, DECR2, DSP, MPC2, MBD2, NEDD9, DBP, COQ9, PSMC5, OAZ1, TNFSF10, AP1M2, HSPA4, STARD10, CYBA, CCNG1, MGST1, NDUFV3, MID1IP1, MDH2, GPX1, CST3, NR2F6, VEGFB, SELENBP1, ATP5F1B, APOC3, TMEM38B, SDC1, AK2, FMO4, TXNIP, EMCN, RPL21, SRSF3, MT-ND4L, RPL7A, MRPS34, NFKBIA, EID1, DTD1, MAT2A, VIL1, NAT8, PEPD, FH, CAPG, EIF1AX, CD63, JADE1, ASL, PGLS, CHCHD10, MRPL28, CA12, UQCRC1, NDUFB4, ISOC2, BNIP3, ISCU, PSMB6, PNPLA4, SLC22A5, RPS23, KLK1, NFIC, RCAN1, EZR, VCP, CHMP3, SCAND1, IDNK, RAB17, FNIP2, ZFP36, GUK1, SERPINA1, KL, HNRNPA2B1, RSRC2, EIF4G1, PIGR, SLC2A2, HSPA5, CXXC5, PMVK, KRT18, EIF3J, C3orf85, LACTB2, NIPSNAP1, FXYD2, ACAA1, SLC7A13, MRPS7, RPS4X, S100A16, HBA1, LY6E, HTRA1, S100A13, DPM3, CMBL, AKR7A2, RPS4Y1, GSDMD, AMD1, TPMT, CD2AP, BICDL1, RPS7, PRDX2, RPS27L, AKAP9, TRIP6, RPL22, NDUFB2, ABHD14B, NOL7, CCDC198, GPR155, NDUFS8, MT1X, PXMP2, EIF3I, NUDT16L1, VIM, ESRRA, PGPEP1, DPP4, GSTA2, PCBP2, FAHD1, RPS27A, FABP1, UBXN6, TMEM176A, NR2F2, BBOX1, SCRN2, SMARCA4, RAN, DNAJC7, MMP7, GAPDH, CCT5, UGT2B7, TUBA1C, CRYAB, EIF3D, KRT8, RPL36, QPRT, TNFRSF11B, YWHAB, NDUFA3, RPS24, KLF10, DDX3X, SLC25A11, IGFBP4, NUCLEOLIN, MT-ND5, COPS9, C3, KLF2, HNRNPC, RNF130, DYNLRB1, IDH2, MVP, PIPOX, HOMER3, PSMC1, CLIC5, TERF1, IER2, MGAT4B, ANGPTL3, P4HA2, AKR1A1, TSEN34, DYNC1H1, DHTKD1, C1QBP, MRO, RPL38, COX7C, SPAG9, POLR2E, FTL, LEPROTL1, MGLL, WWC1, MRPL43, PTER, NDUFB8, GSPT1, ATP6V0E2, MGST2, SLC4A4, THY1, SEPHS2, SMIM32, AP2S1, RPL37, GBA3, HDLBP, CD59, BPI, ECH1, UQCR10, CYB5R3, PDK4, FARP1, SCD5, FAH, CLPTM1L, AOC1, NACA, SELENOK, ARPC1A, SLC7A8, MRPS23, MIOX, ARFGAP3, TARS1, SLC25A1, DCN, NDUFC2, TRIM38, HMOX2, MRPS18B, AURKAIP1, RAB7A, FOSB, TUBA4A, RPL39, TALDO1, STUB1, EIF3G, JUN, MAF, ENDOG, UQCRQ, GSTA1, ODC1, SLC7A7, HES1, GOLGA4, GGH, RACK1, ZFP36L1, ABHD14A, IQGAP2, UBL5, MRFAP1, TFDP2, RIOK3, EIF3F, ACADVL, PBLD, STOML2, EEF2, TKT, MME, OPTN, TSPO, ATP5MJ, URI1, RBBP6, HSPA1A, TPGS1, BPGM, FIS1, MIF, RPL8, H3-3B, RFK, GCSH, TRIP11, BHMT, PPP1R14B, RPS25, PDHA1, FTH1, PRLR, GCC2, ATP5PB, TPM3, PKM, CCL2, POU3F3, IFT57, MZT2B, FYB1, ATF3, MYL6, PLCH2, BOD1, RPS3, MKNK2, HSPA8, AHSA1, GTPBP6, NDUFA1, FLRT3, SLIRP, RUFY3, POLR2L, GAMT, SERTAD1, PPA2, AIF1, H1-2, COMMD4, HPGD, CCNL1, NARS1, RNF212B, COMT, LAMTOR5, ZFAND5, TMT1A, TMSB4X, ARL6IP5, C9orf78, TMEM37, MT-CO1, RGN, RIPK4, DDX5, UPP2, SMIM20, RPL10A, IMPA2, GTF3A, JUND, TMBIM6, HLA-DRB1, MZT2A, ACY3, ECI2, UGT2A3, MTHFD1, STAP2, IL32, XPNPEP2, WDR18, PLEKHJ1, TPI1, RPS2, CYS1, MT-ATP6, ENOSF1, MAP7, UBB, COX7B, MTCH1, RPL37A, MLEC, KIF21A, ACSM5, CD24, HBB, CALB1, AIF1L, BPHL, HNF1B, S100A2, GLYCTK, HSDL2, DGCR6L, COX6B1, RPL23A, FBXO21, OGDHL, COX17, SAT1, PRDX5, MAF1, ACAA2, COX7A2, HSPD1, RENBP, ETFB, AFMID, CSTB, RPS28, LDHA, ACTB, JMJD1C, ASPDH, SH3YL1, RPL35A, AHCYL1, AMN, DUSP23, NFKBIZ, CCT3, MRPL58, PTGR1, AKR1C3, PLCL1, TCP1, TSC22D3, RPL31, RPL6, P4HB, RPS15A, GLYATL1, ALDH2, ACTN4, EIF5A, MCRIP2, RPL29, ANK3, BIN1, PLIN2, ACADM, DHRS4, ACTG1, ARID5B, JUNB, CYSTM1, PACSIN2, PNPO, ARHGEF28, EIF5B, RPL34, CENPX, SRRM2, SMIM24, NUFIP2, HSP90AA1, GSS, GPAT3, LEPROT, MT-ND2, RASSF4, CHMP2A, EIF3K, HBA2, HAGH, ANKIB1, FMO5, ROMO1, GCAT, NEU4, EPS8, RPS27, PPCS, KIF22, EPCAM, GRHPR, SNRPN, FXR1, DCXR, SEC11C, LDHD, MORN2, NOP53, XRCC6, HNMT, CALR, FOS, ANP32B, ATOX1, CRYM, ARL2, RBX1, WIPI2, SPARC, TXN2, MT-ND3, SOCS2, CCND1, MGP, MSN, MPC1, EIF4G2, SDHC, IVD, ALDH8A1, NNMT, ARPC2, MYLIP, MAP1LC3B, SYNE2, SUSD3, PODXL, RPL41, MYO6, SBDS, EIF4A3, S100A11, MRPS26, CSRP2, LACTB, SNX10, CHORDC1, PSME2, BRD2, TRAPPC6A, HIBADH, NAPRT, RPL30, TAX1BP1, HSPA1B, DDAH2, DYNLL1, ID4, RPS12, NDUFB1, BHLHE40, PRR13, TFG, COX5A, SLC25A10, TKFC, ID2, ATP5ME, SERPINE2, GADD45B, HSPB1, GPX3, FAAP20, BAD, MT-CO2, RPS21, PHB2, METTL9, EDF1, ECHS1, CAPZB, CAPNS1, AGXT, RPS26, PMF1, SDHB, CHDH, MT-CYB, PKP4, ASRGL1, SERBP1, GLRX, HMGCL, TMEM258, ARG2, GPT, VPS28, PDLIM2, NR1H4, PSMA5, BHMT2, CNP, SNRPB2, PPP1R1A, SLC13A3, DNAJA1, MIDEAS, DNAJA2, RAB5IF, MAB21L4, ALDH1A1, HSPA9, PLAAT4, CARHSP1, SLC5A10, MT1G, GNG5, LGALS2, TBC1D1, DSTN, FUOM, RBPMS, ECI1, AGT, RAB5C, ALDH7A1, UQCRFS1, COA3, NHERF1, HOOK2, RNH1, MT-CO3, SAP18, PCK1, SRSF7, IFRD2, BOK, ARF1
